Paper: PMC6312402 (part 2 of 14)
Source: Rummagene, which extracts columns of genes from supplementary tables. Genes are given as human symbols even where the study used another organism, and not in the table's order.

Column: elife-41460-supp2.xlsx-MMM_1-Symbol; elife-41460-supp2.xlsx-MMM_2-Symbol; elife-41460-supp1.xlsx-MMM_screen-Unnamed_1
Caption: in most cases more than 90% of bEXOmiRs were recovered upon EV fraction sequencing (**Supplementary file 2**)  Data from all sublibrary screens with bEXOmiR recovery rates
Genes (2264): GRB7, SLC25A19, NUDT6, NT5DC3, SLC25A47, VCL, OXSM, ARHGAP8, ARMC1, GPAM, RSU1, MRPL2, DICER1, RAB44, SEC14L5, GARIN6, CADPS2, NAA11, SLC50A1, TRMU, OXA1L, TDRKH, LIN7B, HMGN3, PLIN4, RABEPK, PLEKHH1, CASQ1, KAT8, CASQ2, JPH2, ARMC10, RAB2B, FAHD2A, POGLUT2, SLC35C1, STOML1, EQTN, NRCAM, RIN3, EXOG, EZR, SURF1, SNCB, SAYSD1, SCARA3, RIPOR3, MTRF1, STX1A, TMT1A, SLC25A53, STON2, SV2B, EPS8L2, CRACR2A, TMEM117, SLC25A24, ATP6V0A1, PABPC4, LAT2, EMC2, MYH1, CPNE6, BCAP29, SUMF1, PAG1, GOLGA6L10, PEX3, PTGFRN, SGCE, NUDT13, TMOD1, CYFIP2, PORCN, HSH2D, ATP10D, MIX23, REM1, CHRDL2, MRM2, STX1B, RAB1B, ANOS1, HEBP1, DHX29, RAB8A, MRPL42, RPS28, TBC1D10C, UGT1A5, RPL30, ACOXL, AGK, N4BP3, PRR5L, RTP4, CD320, CISD2, SFXN1, MCM10, CMPK2, NME1-NME2, C8B, COMMD10, PEX7, RPLP2, LIMA1, TNNT2, ZSCAN20, ACAP1, NOC4L, OSBPL1A, RARS2, RMDN3, RAB31, SLIRP, RCC1L, MRPL20, PPL, ASXL2, PDILT, RAB29, FSCN3, SHROOM3, RAP1GAP, MTG1, CABP1, DNAH6, ATP1A2, PKP1, WASHC3, NDUFAF6, RGS3, SMARCE1, HGS, CH25H, RBSN, ZDHHC4, DNAH7, SMARCC1, GOLGA8J, RAB7A, SYTL2, ICE1, MRPL39, BLID, APOL2, MPC2, HHIPL2, UGT1A10, BARX2, SLC27A6, WASF1, BOLA1, SEH1L, CDC42EP1, LRP11, NXNL1, DGAT1, RAB21, FASTKD2, MRPL15, FMN2, BPIFA1, CCDC3, IRGM, TIMM22, AFG1L, ARL14, PYURF, PDLIM1, MTERF1, SERAC1, MCOLN2, GFM1, RAB35, ELMOD2, GPR85, MMGT1, ROMO1, SDCBP2, OPA3, AP4M1, ARL6IP5, ZDHHC16, RALGPS1, PARVB, RALGAPA1, STAR, TM2D2, KRT4, GOSR1, SLC25A42, HEBP2, SLC35H1, ARHGEF1, ATP5MGL, CAPZA3, RGMB, DOC2A, MRPL32, PNPLA4, DNAL1, GPRC5B, MUCL1, NXPE3, OC90, RALA, DQX1, SVOP, DCAKD, KRT15, TMEM143, TNR, RGPD2, TEKT5, CMC2, RPL7A, PEX13, DYNC2H1, PIGY, NCOA7, HVCN1, KRAS, HOGA1, FAM162A, SLC25A51, UGT1A4, RUMY1, RAP2B, KIF5A, MYL3, KRT20, ACSBG2, RPS10, ITPRIP, SPAG4, USH1G, ALG8, RGPD5, RPL37A, MRPL24, TPST1, STIM2, PGS1, CCDC90B, RPUSD1, TATDN3, KRT86, ARHGEF3, TMOD3, ERAL1, PLA1A, PAQR5, ADO, MARCKSL1, SRP68, CD48, FARP1, RASL12, BSN, PPAN, FAM20A, XPO7, DNALI1, PKD2L2, RABL3, WDR44, RBMXL1, ABCF1, SGCB, LYRM1, ETHE1, MRC2, LRRC10, KRT16, ANP32A, PEX11A, POLDIP2, STARD5, DNAH10, C1GALT1, RPL27, NOP16, SFXN2, PARVG, NAV1, IQSEC3, VAPB, SKIC3, CDH3, TMEM106C, TMEM223, RBP2, NELFE, POGLUT1, COX20, RAB20, STAM, KRT39, RYR2, SCO1, QTRT1, RPL18A, SAA2, MRPL21, ARHGEF37, PRF1, LAX1, SYT12, RRAGC, RPL39, SPRR1B, COA6, MRPL47, COA5, RPS2, CLCN5, UGT2B10, SLC25A34, MRPL27, RIMS3, FAM20B, MTERF3, SH3GLB2, DNAH3, CYB5R4, ST8SIA3, FRMD3, EPB41L2, VOPP1, ECI1, TNKS, SLC25A27, SHROOM1, PNO1, KIAA0319L, RERE, ELMO2, TCN2, MYL11, ABCD3, PACRG, BCAR3, HEG1, NTS, RABL2A, SH3GL3, DBT, CTU2, ADGRV1, NXT1, RAB40B, PP2D1, MAT2B, MYBPC2, P2RY13, TMX2, RPS29, ASAP2, CYP7A1, PUM3, RAB39B, DERL2, UGT2A3, POMGNT2, CD14, TFB2M, TIMM23, ISCA1, RAB8B, EMC3, MRPS21, MRPS7, SHROOM2, KIF18B, DENND1A, KIF9, MRPL55, OGFOD3, TMEM50B, NDFIP2, CYP4F11, ABR, CDK5RAP1, RAB4A, FRMD1, RBP4, TLR1, CHRD, DDX19B, RPS24, CD300E, AP5M1, GKN1, CHCHD7, MT1X, TPGS2, SEC61A2, FGD6, DCSTAMP, ASAH2, C6, PAQR8, FRMD4B, PUS7, RAB33A, MRAS, RAB11B, SLC25A1, LPCAT1, BAALC, CALU, COQ3, ACTRT3, NECAB3, ERI1, FREM3, SYT15, RER1, RAB33B, SLC25A46, IFT22, MVP, MRPL43, NAA15, HSD17B14, TRAK1, RAB5C, SLC39A7, MRPL53, SLC25A44, ACTC1, STX11, DRC4, ZDHHC9, CNN2, CAP1, SLC9A3, NUP43, XYLT1, TTLL3, BPIFB2, TNPO3, MYO9A, LGALS12, CYLC2, PAF1, LDHD, UGT1A3, SEL1L2, COBLL1, ACTBL2, TMOD2, SLC4A1, PITPNM3, NRF1, NICN1, PTCD1, COG1, ZNF607, GBF1, HRAS, RAB43, ANXA10, ISCU, YBEY, LPGAT1, PIGR, STARD9, KRTAP9-3, BRK1, ZNF563, RFNG, CLEC2L, ZNF696, XAF1, PGAP1, EPPK1, KIF16B, TXN2, ADTRP, RGPD4, TMEM176A, COQ7, TOMM40L, MYL2, XPO1, ARRB1, SAA4, RASA2, VAMP7, SMCP, HSDL2, PEX11B, SLC35F5, TOMM5, KIF19, EFHD1, ATP5MK, TNXB, C2CD5, CHCHD6, SEMA3A, KIF17, GOLGA8S, HEY2, HHAT, RIT1, SLC25A32, MTHFS, DIAPH3, PDE12, KRT19, RGL3, PLRG1, SPATA6, RAD51C, CDY2A, MYBPC3, COX7A2L, SELENOT, PIGB, GOLGA8G, MYOZ2, SEC22A, ESYT3, MRPL11, DOCK11, ODAD2, RPS11, STXBP5L, NDUFAF7, FGD2, ANO10, PET117, FERMT3, DDX28, RPL10, EVL, ADIPOR2, RPS14, UNC13C, MRPS14, TMCO1, HOOK3, SPRYD7, DUS1L, RASD2, MRPL44, SPRY1, RHOV, CPNE2, MCEE, DNAH12, TMEM186, SYT1, ABHD8, PFN3, KRT37, CHMP1B, TNNT1, TRMT1, YWHAG, LMBR1L, GSTT2B, PCDHGB6, DOCK10, RPL10A, YBX1, CYP2W1, PEX26, CPNE3, FYB1, NUP50, VCX3A, RINL, MTDH, TOMM20L, PXMP2, RPL4, NUCB1, LIN28B, OLAH, MCF2L, PLA2G12B, TOMM40, SLITRK2, PARL, MRPL22, VPS37B, EDF1, ENAH, SLC35B1, FAR1, FHOD1, CALB1, APOL6, ARHGEF38, TEFM, SLC8B1, ARV1, RND2, IL17RD, RPP25, RIC1, FKRP, CFAP251, MICALL2, TMEM141, MTFR1, TLCD3B, MALSU1, MRPL30, NLRP5, ATP13A3, CCDC93, RASEF, PLA2G2F, NECAP2, SLC25A36, SLC2A4, SYT5, RAB10, SMAP1, DDX1, CBX2, MGME1, BTAF1, HNRNPD, PNPT1, EVPL, TSGA10, SYN3, CAPZA1, NPHP1, RHEBL1, MRPS34, ELMOD1, SDHAF3, GBA2, FASTKD3, DOCK6, RUFY1, ATXN7, SDC4, MRPL34, CYB5R2, GOLGA8B, KRT3, BCAN, SRP14, GIMAP5, CPSF4, SLC25A37, MEGF10, NUBP1, ARHGEF28, FRMPD2, MAN2A2, TMEM220, PIGV, RABEP2, SLIT3, EFNA5, RBBP7, CNNM4, ARL17A, LIPG, MRPL40, RASGRP3, SEC14L1, CRY1, DYNLT3, KRT24, GPR68, PPP1R27, COX11, SDF4, PUS1, RPS19, MYL10, OLFM4, SSBP1, EPB41L5, CCDC92, KLC4, TRMT10C, TFB1M, AMOTL2, CYP4F12, ARRB2, SYNJ2BP, FAR2, CPNE1, RAB11FIP1, PKP4, NRAP, GHITM, PAM16, NUBP2, RPS23, SGIP1, VAPA, RPL36A, ITGA2, ESPN, C8A, ALKBH4, PRODH2, CDS2, SYT16, CLINT1, ILF3, RPL18, DDHD1, BICD2, KRT84, ARFGEF3, SUPT6H, RAB25, TEX264, FCF1, SCG2, SCARA5, KPNA1, PPP1R17, GPSM3, MICU1, GCSAM, ENKD1, KY, TSEN34, MRS2, LTV1, ZFYVE1, CRYM, MYL4, HPDL, TOMM20, WFS1, RAB6B, PRELID1, DNAI1, WNT8A, MACROD1, ATL2, ACOT1, VILL, MRPS18C, KIF25, RPL35A, FRMD8, SLC5A3, PHYHIPL, TAGLN, PMEPA1, MYL7, AIM2, TAGLN2, ARHGAP24, MRPS18A, CXCL1, VPS28, NUP88, LYG2, LSR, WRAP53, RGPD3, ARHGAP17, SLC7A14, HAP1, MRPS33, TMSB10, MYBPC1, MYOZ3, MRPS25, CORO7, SYT14, SNX9, SERPINA6, KRT76, FHOD3, ACOX2, SYT8, SLC25A38, MRPL57, TUBG2, ARVCF, CDV3, PDSS1, RAB32, BRD8, ZMIZ2, CCDC136, RPLP0, PLEKHH3, MYO5A, SFT2D2, EPS15L1, ECSIT, RAB9A, BTF3, YIPF4, MFF, CRIPT, PLTP, RHOT2, TIMM50, TKT, CD1B, ANKRD26, NDUFAF4, RTN2, NEFH, ISCA2, AGPS, GALNT11, NUP107, SCARF1, SCD, PEMT, SNPH, GLT8D1, MRPL58, ALG1, RGS16, POLG2, GDF3, ARHGEF18, YRDC, RAB34, CLNS1A, LPAR2, NIPSNAP3B, INSIG2, RAB28, TOMM70, APOBEC3G, SLC25A45, SRGAP3, UTS2R, MAP1B, NUDT19, GHDC, PLA2G4C, GNG4, SNTG1, NDUFAF1, ADD3, TMTC1, THBS4, SELENBP1, ATP8B2, POU1F1, PIEZO1, UPK3A, CSTF3, CADPS, ELOVL7, DIRAS2, SNRPD3, MSRB2, PRELID3A, MYH15, COX14, EMC9, CLCA1, RHOT1, TNNI1, GTPBP8, CYFIP1, MPZL2, PSD2, CTPS2, PMM2, ARHGEF5, BCKDHB, LUZP1, PCK2, FDX2, CXADR, XPR1, LRRC49, ATAD3B, NOG, RGL2, TMEM132A, KIF6, MIEF1, SEC62, WIPF2, KRT13, NUP205, ARL5C, PET100, GNG5, ACTL8, SLC25A41, PRUNE1, ACTL7B, RAB42, GOLGA6L19, SLC27A2, MPPE1, MYL9, IMMT, REXO2, SULT1A3, TBC1D13, SF3B1, EBAG9, REEP1, HKDC1, GNB4, DNAH1, TOMM7, ZNF502, APOBR, PLLP, TMEM109, DNAI2, SPTB, SPTBN2, SLC35E1, KRT34, CGN, MTIF2, RPUSD3, STAP1, RAPGEFL1, SDR39U1, ABHD10, ARFGAP2, ERGIC3, ZNF202, SCD5, VPS52, TMED4, KRT10, SFT2D1, HEATR1, XYLT2, RMND1, S1PR2, SOX10, MALL, ACTN2, AKR7A2, GRAMD4, PSD4, LAMB2, EED, CYP39A1, RIPOR2, BFSP1, PKP3, NOA1, FARP2, SMPD3, PAGE2B, RASGRP2, KRT33B, TPM2, NAT8, STX8, SLC25A30, RPL32, INA, CHCHD1, MTX1, MRPL37, POTEF, ARHGAP32, ARHGEF19, AUH, THRSP, PCBP2, WDR19, GOLGA6B, MTPAP, CLDN8, PBXIP1, SPRYD4, MYL1, CD302, CHMP4C, PRDM10, TDRD7, TRAPPC10, RPS13, RIC8B, GRTP1, PIGZ, APOL5, ADAP2, RAB11A, LAYN, CABS1, RAB13, SPP2, DDRGK1, SLC9B2, SYPL1, GJA9, RPS20, RAB18, NUP160, SGCD, GOLGA6D, TMCO6, UTP15, ERAS, SNX2, EXPH5, TMEM41A, KXD1, NECTIN3, RAP1GAP2, SLC25A3, ABCB4, PDYN, SDF2L1, DAGLA, PARVA, TBC1D10B, EPCAM, UTP23, TRAPPC11, ADA2, PDHX, AGR2, PLBD1, RAB9B, VTA1, SERPINF2, PRPSAP1, GPR31, CYP27C1, RAB17, RPL5, MIEF2, CYLC1, AMPH, HSD17B12, TMEM33, MTFP1, MTERF2, ARB2A, ADARB2, MRPS10, TFF3, MICAL1, CBY2, TIMCC, DHTKD1, SDR42E1, RPL17, CYP20A1, GGNBP2, ING3, LYRM2, ZCCHC4, RGPD6, SSX2IP, ACBD5, BCKDHA, ELOVL6, UTRN, FASTKD1, CTU1, RPL28, SMTN, RIN2, SLC35B4, NME9, RAN, DGAT2, YWHAB, RERG, FBLIM1, SLC71A1, ANK2, BCO2, TMX3, DPM3, ELMO1, CHPF2, ACTN1, ATP5IF1, RAB3C, SCAMP1, PLGRKT, AOX1, PI15, RPS8, PMFBP1, SLA, ARHGEF16, DYNLRB1, SLC27A1, BFSP2, SNTA1, STX16, SDHAF2, PEX1, ACSM3, FRMPD3, MICOS10, CDC42EP5, GOLGA8K, VIL1, ITPR3, PBX4, GPR107, MLC1, PERP, NCK2, EMC8, RPL14, JMJD7-PLA2G4B, RPP14, TIMM17B, FDFT1, ACOX3, PPA2, RAP1B, GOLGA8A, STIM1, GTPBP2, KISS1, ACBD3, RPS5, VAV2, SYNE2, BPIFB1, PKP2, LYRM7, RIC3, NIT2, GRSF1, RRAGB, SLC30A9, ANGPTL4, TIAM2, GSDMC, WASHC5, H2AZ2, S1PR4, TPGS1, RAB38, CLIP1, GOLGA8R, SGCG, GRIPAP1, EIF2B2, MID1IP1, MRPL19, HARS2, TMSB4Y, EGFR, MYL5, FGD5, GUF1, RCN2, MICU2, OSGEPL1, DCTN5, ASPHD2, ADD2, RPS7, DOCK5, PEX5, SLC61A1, TBC1D8B, PID1, QRSL1, CAV3, RAB5B, PPOX, GNB1L, EXOC6, LETMD1, JAGN1, CWH43, LIN7C, KIF24, ARID4B, PRR22, EPB41, MRRF, CYP4F22, EXD3, PPM1K, MLXIP, ECHDC3, RAB40C, SLC30A6, MRPS24, KIR3DL1, CHCHD5, PLIN1, ABHD11, AASDH, ARHGAP5, GOSR2, RPS18, SCP2, SYNPO, ERC2, CSGALNACT1, PIGX, PLA2G12A, GOLGA6L2, CCDC51, KPTN, SELENOP, SPTBN4, SYTL5, BLOC1S1, PLA2G10, MRPL4, RABL2B, ARHGEF9, RAB11FIP3, MYO15A, BOLA3, MFN1, SEMA4F, SH3BGRL, RAB27A, WIPF1, RALB, EEFSEC, OXLD1, ST3GAL4, GCG, ALKBH7, GFPT2, RAPH1, TEKT2, DUS2, CRLS1, YIF1B, NHP2, TRPC4, DOCK3, SYT7, IQCN, SMIM5, NIPSNAP1, KIF26B, RUBCN, MYBPH, AGO2, MTHFD1L, TM9SF3, BAIAP3, FUNDC2, CLIC1, MPC1, LETM1, SYT4, SLC39A10, TBC1D17, STAU1, GYPC, STX10, RTN4IP1, CDYL, LYRM4, MAVS, UGT2B28, ECHDC2, DNAJC25-GNG10, DHX15, CHPT1, CYP3A43, MRPS15, TMOD4, FATE1, TMEM38B, CERS4, L2HGDH, ACTRT1, SLC25A48, CERS5, SYNPO2L, KRT27, SHBG, TOMM6, TBL1XR1, GOLGA6A, NVL, SQOR, CORO1B, COA4, ACAD9, NIPSNAP3A, MRPL13, GLRX5, PRORP, ABCF2, ALG9, EMC7, PIGG, TMEM126A, PEX14, STING1, MRPS5, RRP15, TRAPPC2L, SPG21, CYP7B1, PRXL2A, EPB41L4B, CEP170B, FGD4, IPO7, NCALD, OPHN1, TSPOAP1, SNTG2, PDZK1, ARL11, GJB2, COX16, DYNLRB2, TEX9, TSG101, GOLGA8O, RAB2A, FSCN2, MTIF3, MRPL14, POMT2, AP1S2, CFAP91, DDX19A, CYBA, CDC42SE1, IPO8, IPO4, GNA15, GET4, RAPGEF2, GATB, MTFR2, CRY2, ORC2, NUP42, SRC, AZI2, ZNF236, PALLD, PRDX3, RBFA, PDE6B, PTGDS, WIPF3, TMED9, SLC25A43, WDR20, SLC39A4, NET1, FABP9, PTGES2, RASL10A, TCHP, PYY, SLC25A14, DAZAP1, CDC42EP3, ZNF692, OSBPL2, KIAA2013, NAA50, MLPH, PCP2, KANK2, MCUR1, SLC25A11, RARRES2, SURF4, PUS3, ARID4A, NGLY1, TM7SF2, ATP5F1E, TPD52, GPAA1, ARFGAP1, TAPBPL, L3MBTL3, REEP5, SARM1, ACTR10, SOX4, COL14A1, NAPRT, MTERF4, ASMTL, ECHDC1, NDUFB11, SYTL4, TIMMDC1, ADIPOR1, DMAC2, ACTRT2, TCAIM, ATP7B, TMEM91, NIF3L1, ACBD6, NT5C3A, PLEKHG3, KIF13B, DBN1, SH2B2, PNPLA8, ARHGEF11, MRPL33, YBX2, GULP1, NEXN, EMC4, SYNJ1, COQ10A, C9, CORO1C, RPL24, CFAP45, BLOC1S5, MEMO1, TRPC1, HMGN5, SNUPN, MRPL36, ALG11, F11R, CLSTN2, DHX37, OCIAD1, CCL3L1, ACOT11, RAB4B, SFXN4, GPC1, ERGIC2, LIPM, RPS12, MCOLN3, SC5D, COX10, CACFD1, APMAP, RNASEH1, MTRF1L, AGPAT5, UCP2, TMEM70, PLEKHA2, DOC2B, MRPL17, MTHFD2L, LMF2, LSP1, TNNT3, TRMT2B, CYTH1, FIS1, RANGRF, PDLIM7, GREB1, RHBG, ACTR1B, RPS17, LIPT2, TUT7, MRPL35, MCU, GNA14, RAB14, RAB27B, SPIRE1, TMED1, NUBPL, LACTB, RGPD1, MRPL38, SEMG2, SLC25A39, LGALS13, RAB6C, RGS14, NRN1, UBIAD1, GIMAP8, SDR16C5, GOLT1B, MRPL23, ALDH8A1, THEM4, EXOC4, KIF27, VASP, CISD3, SP3, SYBU, IQCE, SFXN3, TPST2, CYTH4, COQ2, PRAM1, CPOX, WNT2, RAB3B, MCTP1, STXBP2, PBRM1, DSP, RSAD1, GPHRA, MRPS12, UQCC1, THNSL2, DPM1, RPL3L, IQSEC2, NOL7, SRP72, TMEM167B, CHIC1, CDC42EP2, MSMO1, HOXB9, SREK1, ACTL7A, ADIPOQ, RGPD8, SDR9C7, PCBD2, FHL3, NUP188, POLR1G, RPS26, MRAP, HIP1R, HDHD2, DAOA, DMAC2L, ACOT12, PRL, MCF2, FUZ, MPV17L, INTS6, ALG3, RAB12, GOLGA6L4, SLC17A6, IFT74, POLQ, UGT2B15, STON1, MYOT, UPK3B, FASTKD5, SERPINA4, ZC3H15, STXBP3, STRAP, UNC93B1, TEX35, CYP4F3, IBA57, PSD, IFT27, RAB22A, LIN7A, VPS51, AGPAT3, SNX4, NDUFAF3, MYCBP, EXOC1, CREG2, SMDT1, ELAC2, KMO, ARHGEF17, ACER3, ODAD3, SRCIN1, RPL13, CNIH4, STXBP1, SH3D19, NUP93, RAB3D, GTPBP3, FNBP1L, RMDN1, STARD3NL, PLD6, HACL1, GNGT2, CREB3L3, FERMT1, QTRT2, GORAB, CHCHD10, CXXC4, COX18, MTO1, SLC25A23, AKR1B15, FTMT, RAB40A, LRRC26, DYNLT1, FAHD2B, LMOD2, MRAP2, NEBL, FMNL3, MRPL52, MYH8, LETM2, SPATA19, AAAS, SOX15, UGT1A8, MAN1C1, ACTN4, PLA2G4B, ATXN2, GDPD2, CST6, SPTA1, RPS27, FHDC1, SLA2, CTTNBP2, SLC25A16, MBD3, TMED5, RGL1, RAPGEF1, CREB3L1, YKT6, PRR5-ARHGAP8, RAB23, TDRD6, PTGR3, OGDHL, TTR, EPB42, ALG5, BMS1, PRELID3B, NHERF1, NIT1, PRY2, ULBP1, TTPA, MCOLN1, KRT14, COA8, CSMD1, LRRC8B, CPED1, EMC6, SVEP1, PTCD3, RCN3, SEC16B, FMN1, PNLIPRP1, PPP1R18, THY1, COG8, TMEM161A, VGF, HACD3, RCBTB2, MDN1, PITPNM1, ARHGAP1, RCOR3, DAAM1, ARL15, EIF4G3, VAMP8, RANBP3, UROS, SLC35B3, CHD7, RPUSD4, PTRH1, COTL1, CPLX3, PFN4, XRN2, FGF17, CORO2B, ACSM5, CHMP2B, SMARCC2, AHI1, JPH4, MCCD1, MMADHC, KRT71, SNX16, MRPL9, KIF21A, LRRN3, PCDHGC3, VARS2, ELMO3, UTY, NPHP4, MICAL2, TUBA3E, SLC38A10, RFT1, EMC1, GOLGA8H, ASPNAT, MRPS22, MRPL3, HLA-DQB2, ZBTB9, GNPAT, NLRX1, UGT1A7, ETFA, RSPO3, HIGD2A, ALG10B, SNRPE, MPST, SGCA, SDHAF1, SMG8, DCAF5, SIRT7, RIMS4, SYTL3, VPS4B, SLC27A4, GNAL, DOCK8, CYP26B1, MRPL48, STAB2, POMGNT1, NUP37, STX5, COX8C, RSAD2, FRMD7, TIMM17A, HNRNPA2B1, SRI, ABCA8, ZBED5, PDSS2, MRPS2, MECR, LMOD1, ATCAY, RIN1, SLC8A2, PON2, RPUSD2, UMOD, UXS1, PURB, CMC4, CYP4F2, MYO1G, PTCD2, SCCPDH, EFR3A, MRPL50, MRPL45, PRPH, RASL11B, THEM5, NKIRAS2, DNLZ, DROSHA, MPV17L2, CBX7, KRT6C, MRPL10, SHISA5, MCF2L2, SNX27, CDH12, COX7A2, GOLGA8N, MAP7, CHCHD3, MYPN, TACO1, GFM2, MRPS27, MRPS16, SLC25A52, PCYT2, WDHD1, RPS15, ITSN2, RPL34, MOGAT2, ITGA3, PLP2, KPNB1, ARF5, UQCC5, TFCP2L1, SLC8A3, RPS15A, TUBB8, NUDT8, ELMOD3, MICAL3, KRTAP6-2, RBP5, RAB3A, RAB15, ATP2A3, PDCD6IP, SRD5A3, RHBDD1, PLS1, NEFM, TOMM22, JPH1, GPAT2, TSHZ3, ALG13, CAPZA2, TYW1, HINT3, SLC27A3, SHROOM4, GDE1, REEP2, CBR4, ERP27, KIF12, PIF1, FAM3B, KRT17, CAVIN2, RRBP1, PEX16, CHDH, CXCL16, TJP2, AGTRAP, CYP27A1, ETFRF1, MYO19, DHX30, TLE4, EIF3M, ARHGAP10, TAPBP, ATP8B1, DDT, PAX9, CES2, PLN, PHTF2, KPNA3, CDKAL1, IFI27, SYNGR1, RARS1, MRPL1, PKD2L1, SNRPD2, TLN2, SOX9, NAXD, PLEKHH2, LDB3, CNTLN, NXF1, COLGALT1, POPDC1, TIMM44, GPD2, SNAP29, SOD3, TTLL1, ORMDL1, G3BP2, COX17, ACTG2, MRPS6, RAB37, PITPNM2, SLC44A1, MRPS23, AKAP17A, SLC25A31, DNAH17, CCDC191, NEB, MRM3, SLC25A35, CDC42EP4, DSG4, XPO6, SLCO2A1, TMEM11, KRT9, KPNA4, ELOVL5, CALCOCO1, IST1, SNTB1, GGA2, FGD3, MYH6, ZBTB3, GOLGA8T, PLEKHA3, GOLGA8Q, MGARP, UGT2B7, AIF1L, RAB6A, HDDC2, KCNK12, RTN1, RPL31, SECISBP2, POMT1, SORL1, KRT6B, DNER, EPB41L3, B3GALT1, ABCC12, STARD7, NCLN, MAP6D1, PRICKLE4, MCRIP2, GCKR, CALD1, DSC3, TMEM14C, SPATA18, FRMPD1, GJA5, SLC19A1, UPK2, SH3BP5, RAB24, MRPS17, RPS21, RPS16, CNN1, EBPL, RESP18, DTNB, TMED2, SLC7A13, GLYATL3, ESRP2, ELOVL1, ANKFY1, MRPL12, ARHGEF15, GPRC5C, EPB41L4A, CHCHD4, GPC6, TEKT3, CMC1, TEX101, COQ5, KRT31, TTC19, RASSF9, ANKRD13C, ABHD6, ZKSCAN1, CGNL1, HINT2, DOP1B, TMBIM6, FA2H, IQSEC1, SLC17A7, MTX2, ELOVL3, CNIH1, SYNM, FRMD4A, NKD2, CSRP3, KIFC2, DISP1, TBCEL, PCBP3, RAB26, PRELID2, ITGB4, KRT32, SEMA6A, COQ10B, TRAPPC12, EXOC2, APOL3, ARHGEF4, CHCHD2, WDFY1, LRRC24, BIN2, MRPL16, SLC30A3, CEP89, MICALL1, VMP1, ARAP3, SLC26A5, KRT2, MYO1B, PNPLA2, ACOT9, MRPL18, ARHGAP21, CERCAM, TM4SF1, CHD6, MYADML2, TGFBRAP1, TAS2R16, C1QBP, CPNE4, SULF2, SELENOI, ARMS2, RAI14, REEP6, TMEM120A, SPAG9, RPS27L, SYNPR, C4BPA, DIMT1, PIGT, SDCBP, CHTF18, OPCML, TRIOBP, GMPPA, HEMK1, RPL12, SPAST, OCIAD2, KGD4, SLC25A26, RAB30, ITM2B, IER3IP1, DAZAP2, DYNC1I2, FAM20C, CCDC88A, ATAD3A, MRPL49, MYO1H, KIF21B, NUP155, XPO5, NUDT16L1, TXNRD3, GRID2IP, PDLIM3, NUDT5, TBC1D10A, DPYSL2, SYT17, APOLD1, RAB5A, GLOD4, ITLN1, ANP32E, ACSF2, RGS12, GOLGA7, FSCN1, DHX32, OXR1, THG1L, SPRR2G, MRPL28, NDUFAF5, AGMAT, ATAD1, AS3MT, IMP3, DRP2, ISOC2, MYOZ1, MRPS30, ENPP7, RNASET2, NPHS2, MARF1, SYT3, S100A9, SLC66A2, GOLGA6L6, RANBP3L, LMOD3, SGCZ, EPB41L1, WDR1, SUPT4H1, TNPO1, ATPAF1, ANGPTL6, KLC2, GOLGA6C, SARDH, BDH2, TLDC2, NRAS, ACTN3, NOC3L, BANF1, VWA8, GNB3, APOO, MXD1, ACSS3, CPSF1, PALM, RSPO2, PLCH2, TRH, TPM1, TUBAL3, GPR141, UQCC2, VAMP3, RHOF, FMNL1, ARHGAP44, TDO2, RAB36, NIPSNAP2, RPH3AL, CSKMT, LIPN, COPZ2, TRIT1, PACS1, NUDT4, CAP2, UGT1A6, UCP1, GATC, RPS9, GOLGA8F, EIF4A3, STX17, MYH13, GRB2, MYOM2, SNTB2, RCN1, APOM, TOMM34, LAMTOR1, GOLGA6L1, HSD3B7, PIGF, CISD1, SVIL, MOBP, CDY1, TRNT1, GORASP1, UGT2B17, FGFRL1, CTNNAL1, TMEM160, FOXRED2, SELENON, WLS, RND1, CHMP1A, FAHD1, RAB19, POM121, MTX3, ADSL, DMGDH, FIBP, SPAG6, CYB5D2, EFHD2, BBS1, BRI3BP, COX7B2, DCTN6, RAB39A, NUDT12, TAMM41, GOLGA8M, COX6B2, IPO13, COX4I2, TIMM21, NAA25, WASF2, TRAK2, PIGL, HCLS1, DOCK4, CAPRIN2, RAB41, RDH16, SLC4A10, METTL17, HMMR, PLPPR4, SULT1A2, ALKBH1, SYNGR2, KDM4E, DPM2, RASAL2, PDLIM2, TRMT61B, ARHGAP39, NKIRAS1, TECR, SCUBE2, ARPC5L, D2HGDH, MYOM1, TMEM65, CHGB, RERGL, KIF26A, ARL6, SLC7A10, SCO2, COQ4, CTTNBP2NL
